Source: Rummagene, which extracts columns of genes from supplementary tables. Genes are given as human symbols even where the study used another organism, and not in the table's order.

Genes (14): COL11A1, MYC, FOXO1, TRIM63, CYBB, RETREG1, VCAM1, PLCB2, TREH, RPL10, ITGB2, CASP1, RPL32, SDC4
Column: 12864_2018_5175_MOESM4_ESM.docx-0-Gene
Caption: selected for validation through quantitative real-time PCR (qPCR). Primers for target genes (Additional file **4**)  Table S4. Forward and reverse primers for RNA-seq validation through qPCR. (DOCX 16 kb)

Genes (270): LRATD1, HCCS, KLRB1, HK3, UNC13B, NFRKB, PILRA, CD48, SAMD11, PEX11A, MYO1F, VAV1, ZNF667, CXCR4, FAM167B, WFDC1, TP53INP1, PIK3AP1, TBXAS1, SLC1A2, NDUFS6, CD84, TMCC2, ABCB1, HERC5, SP140, PPP1R15A, LCAT, CD86, CFAP96, GIMAP4, CXCL16, AP4E1, ARRDC3, CYBB, JADE1, GNB5, NGDN, MX2, ETS2, TRAPPC13, CKMT2, WDR20, ISCA1, TBC1D2B, NKG7, TRIM6, MAP3K14, CNOT8, MPEG1, PLXNC1, ITGB7, MT-ND6, RRAGC, ETV1, LAD1, LGALS9B, SULT1C4, CASP1, PLIN1, TUBE1, DYNLL2, SLC7A7, TIFA, TLR8, SLC15A2, LIPA, STK35, NHERF2, YEATS2, TET3, CYCS, UBE2D2, GFM1, PLAC8, IFRD1, LYRM1, PPID, CXCL10, PDHX, UBTD2, RAC3, USH1C, LPCAT3, LIPC, MAPK8, HECW1, DDX60, PIK3C2B, BMPR1B, NDUFAF4, CD200R1, ESRRA, NRIP3, VWA5A, OSBPL7, BORA, LPCAT2, YEATS4, IFT74, NFATC2, SLAMF6, MX1, COL11A1, TMEM106A, SGK1, EBPL, SP100, NAAA, DNPH1, RWDD2A, LDAH, USP2, PIK3C2G, RFWD3, CORO1A, SLFN11, PRAM1, GBP2, SGPL1, GMFG, APLN, CCR2, MAGED1, TFRC, ANKH, DOCK2, CTSS, CHADL, RIOK2, TOMM40L, CCR1, ETV5, RETREG1, CLIP1, CPD, TNFSF18, CCR7, TM7SF2, BTNL9, CLEC7A, KIF21B, PLEKHF1, IFI44, SLC18A1, HMGCLL1, NCF2, TAF11, IFIT3, ACKR4, NAV3, PON3, HPSE, ASNS, MYC, PTK2B, MTFP1, SNRNP27, AMBN, PRUNE1, PTPRO, UBA7, ANKRD46, DSP, SAMM50, SEMA6D, GM2A, NMRK2, DNASE2, BATF, AAMDC, ROCK2, MSR1, ZSCAN2, LY9, CD300C, UTP3, GFRA3, SFN, CCL5, RCBTB1, CX3CR1, MCUB, PTCH1, STXBP2, SEC16B, LAPTM5, RASGEF1B, RAPGEF3, ITGB2, SLC17A5, ADCY4, LRRC39, CIART, KMO, CFHR3, CAPN6, OLR1, SERPINE2, NEU3, MTHFR, SLC9A1, NFATC1, LCP1, ACCSL, PLCB2, GIMAP6, SLCO2B1, RAB7B, CREM, KLF15, TRANK1, ABRA, CACYBP, TRIB1, BATF3, RNF122, GPR156, SASH3, MRPS18A, CD53, FBN2, CNNM4, MYH2, LARS2, MERTK, E2F8, SLC25A36, TREH, OTUD6B, RND2, FOXO1, RGCC, DDX1, GBP4, RSAD2, SARDH, STAT2, FKBP9, VCAM1, SESN3, ACSM3, KLF9, CTTNBP2, SLC37A2, TIMM23, RIGI, PDK4, CTLA4, DPH3, CNDP2, TINAGL1, MOV10, INSIG1, TENT5B, SPHK1, TRIM63, MAPKAPK5, SLITRK6, FGFR4, CTSL, KYNU, COTL1, LRIG2, SIGLEC1, TNFAIP3, SDC4, LYZ, GOLGA4, TRERF1
Column: 12864_2018_5175_MOESM1_ESM.xlsx-Sheet0-Table_S2_Differentially_expressed_transcripts_n_272_at_a_P_0_01_between_high-FE_and_low-FE_groups
Caption: An average of **1**  Table S1. Differentially expressed transcripts (n = 272) at a P < 0.01 between high-FE and low-FE groups. (XLSX 29 kb)

Paper: PMC6211475
